Source: Rummagene, which extracts columns of genes from supplementary tables. Genes are given as human symbols even where the study used another organism, and not in the table's order.

Genes (10): GATA4, MYH14, MYH6, MYH7, MYL2, MYL3, MYLK, PPP1R12A, ROCK1, ROCK2
Column: MGG3-10-e2041.nxml--Node1
Caption: are serine/threonine protein kinases. They catalyze specific sites in MYL2 and regulate myosin‐light‐chain‐phosphatase activity (GO:003**5**)  Potential direct interactors of MYL2 detected by the STRING database (https://string‐db.org/)MYH14MYH6MYL2MYL3MYLKNKX2‐5GATA4MYH7PPP1R12AROCK1ROCK2

Paper: PMC9544220
